Source: Rummagene, which extracts columns of genes from supplementary tables. Genes are given as human symbols even where the study used another organism, and not in the table's order.

Genes (5): SLC27A4, FABP3, SLC27A1, GAPDH, GOT2
Column: nutrients-10-00220.nxml--Gene
Caption: Software (Applied Biosystems, Foster City, CA, USA) or Primer3 Software and are listed in **Table 1**  List of primers used for quantitative RT-PCRFAT/CD36FABPpmFATP1FATP4FABP3GAPDH

Paper: PMC5852796
